Paper: PMC9468871
Source: Rummagene, which extracts columns of genes from supplementary tables. Genes are given as human symbols even where the study used another organism, and not in the table's order.

Column: fphar-13-967262.nxml--Gene_ID
Caption: al., 2021. PDB structures of the 19 hub genes (PDB IDs of genes in **Table 1**)  Degree, betweenness, closeness, and binding energy values of 19 hub genesEGFRMTORSRCHRASIL6ESR1JAK2AKT1KDRMAPK1KITCASP3PTPN11MMP9METPTGS2PIK3R1TLR4PDGFRA
Genes (19): AKT1, CASP3, EGFR, ESR1, HRAS, IL6, JAK2, KDR, KIT, MAPK1, MET, MMP9, MTOR, PDGFRA, PIK3R1, PTGS2, PTPN11, SRC, TLR4
